Gene lists read by software from the paper's tables and supplementary files (Rummagene). Names were converted to human gene symbols, whatever the organism studied; row order is not kept.

Genes (33): IQGAP2, NF1, RBPMS, ARFGEF1, ZFP30, ABCG1, UBR5, FRMD4B, RABGAP1, CSDE1, ZBTB39, PNPLA4, SLC9A7, PPIG, ZNF500, ATP1B1, ARL3, PPP1R10, PLCH1, ZNF304, PTCD2, CLN5, MAP3K7, SETDB1, NAB1, PAQR6, EIF2S3, VGLL4, TGIF2, C2CD2, LRRC61, LRRC8B, TRAF3IP2
Column: 41467_2023_43843_MOESM4_ESM.xlsx-Fig_4-Unnamed_13
Caption: Source data

Genes (83): H4C14, KMT2C, H4C8, H2AZ1, H2AX, H3C6, H4C5, SIN3A, AGO4, H3C10, H4C4, H2BC9, KMT2A, H3C7, H3C12, H2BC17, KMT2B, THBS1, H2BC21, NR4A3, TNRC6A, H2AC4, H4C9, H2AC6, H4C1, SETD1B, H3C13, H4C11, EP300, H3C8, H2AC8, H4C15, SETD1A, H2BC26, NFE2, H2AC20, H2AZ2, H3C11, H2AC14, KMT2D, H4C13, AGO1, H2BC14, H2AJ, H3C1, TNRC6C, H2AC19, H4C3, PF4, ITGA2B, H3-3B, CBFB, WDR5, H2BC15, H4C12, RBBP5, H2BC12L, PRMT6, TNRC6B, H2BC12, KAT2B, KMT2E, H3-3A, RUNX1, HDAC1, H4C2, MOV10, H2BC3, MYL9, GP1BA, PRKCQ, H3C14, H2BC13, DPY30, AGO3, GATA1, H2BC11, ASH2L, PRMT1, ZFPM1, SIN3B, H2AC18, H2BC5
Column: 41467_2023_43843_MOESM4_ESM.xlsx-Supplementary_Fig_2-shTMIGD2_2
Caption: Source data

Genes (96): DHX58, IFIT2, TRIM26, CASP1, OASL, CCRL2, IL4R, HLA-C, IFITM1, RSAD2, IL7, GMPR, OGFR, PSME1, CMPK2, NUB1, SLC25A28, IFITM2, DDX60, CD74, RTP4, MOV10, PNPT1, BST2, MX1, IRF2, PSME2, STAT2, UBE2L6, ISG15, PARP14, BATF2, ADAR, IFIT3, PROCR, TRIM25, TAP1, MVB12A, PARP9, PARP12, IFI44, CXCL11, IL15, HERC6, IFI27, SAMD9, SP110, TMEM140, LAMP3, PSMB8, TRIM21, IRF7, B2M, IRF1, PLSCR1, ISG20, UBA7, LPAR6, IFI35, GBP2, IFIH1, PSMA3, LAP3, RIPK2, EIF2AK2, LY6E, TENT5A, SAMD9L, SELL, CSF1, CNP, TDRD7, CASP8, RNF31, TXNIP, ELF1, CXCL10, EPSTI1, TRIM14, WARS1, TRIM5, IFI30, PSMB9, IFITM3, USP18, IFI44L, NMI, C1S, IRF9, HELZ2, GBP4, TRAFD1, LGALS3BP, NCOA7, CMTR1, CD47
Column: 41467_2023_43843_MOESM4_ESM.xlsx-Supplementary_Fig_2-Unnamed_12
Caption: Source data

Genes (197): PLEKHG2, KIF5B, MAP3K11, TIAM1, CDC42, TUBGCP5, DLG1, KIF11, CDC42BPA, ARFGEF1, TRIO, NCK2, TUBD1, BIN1, CDC42EP2, SAC3D1, PDLIM5, ALMS1, CENPF, CPAP, PIF1, ARHGEF11, ARHGAP27, WASF2, OPHN1, RASA2, UXT, TAOK2, TTK, EZR, PAFAH1B1, RAPGEF5, ARHGEF7, CCDC88A, NDC80, RACGAP1, CLIP1, FGD4, STK38L, KLC1, RFC1, MYO9B, ARHGAP4, TLK1, CNTROB, ARHGEF12, ABI1, RHOT2, VCL, TUBGCP2, NUSAP1, FARP1, CDC42EP4, CDK1, ARHGAP10, FBXO5, CD2AP, AKAP13, NET1, SASS6, PALLD, ABR, ARHGAP29, KATNB1, MAP1S, ARAP3, PXN, AURKA, TOP2A, MAPRE1, NUMA1, PCM1, RABGAP1, DYNLL2, CDC42EP1, KIF20B, RANBP9, YWHAE, GEMIN4, BIRC5, ARF6, SMC4, ESPL1, KIF22, CEP131, KIF1B, KPTN, ARL8A, KNTC1, ARHGEF2, CENPE, CLIP2, DYNC1H1, RICTOR, TBCD, SUN2, CEP192, SMC3, FSCN1, RASAL2, CEP72, KIFAP3, RALBP1, ECT2, NOTCH2, ARHGAP5, KIF15, KIF2C, MARK4, SMC1A, LATS1, TUBGCP3, CSNK1D, DOCK4, MARCKS, ABL1, SYNPO, CCNB2, BUB1, DLGAP5, NIN, FLNB, CKAP5, PCNT, EPB41L2, KIF3C, CTTN, ARHGEF3, TPX2, RASA1, EPB41, BCAR1, NEK2, WASF1, FGD6, TUBGCP6, CNTRL, CAPZB, KIF4A, PRC1, FLNA, SPTBN1, PCGF5, ARHGDIA, APC, LRPPRC, CLASP1, DOCK2, SPTAN1, ROCK1, PREX1, MYO1E, LMNB1, PPP4R2, STAU1, CYTH2, WASL, KATNA1, HDAC6, NCK1, CDK5RAP2, SSH2, ALS2, PKD2, ACTN4, MYH10, ANLN, NF1, BRCA2, NEDD9, SHROOM2, KIF3B, GSN, RHOF, MYH9, LLGL1, BCR, PLK1, RAPGEF6, MID1, MID1IP1, BCL2L11, CEP250, ITSN1, HOOK3, ARFIP2, RAB3GAP1, SHROOM1, ATG4B, SOS1, CDC27, TUBA4A, INCENP, CEP57, SORBS2, TSC1, DST
Column: 41467_2023_43843_MOESM4_ESM.xlsx-Supplementary_Fig_2-Unnamed_22
Caption: Source data

Genes (162): ALCAM, FGR, APOL3, NPC1, CAPG, IL1R2, XDH, TEX101, ITGAX, RNASE4, IL1RN, DAB2, CEACAM1, LYZL2, DOP1B, DGAT2, ABHD5, SLC6A6, NOS1, EREG, BOLL, CLDN1, CCDC125, CAMP, PGD, KLHDC4, MCL1, TNNT3, GSN, ZYX, CNN2, CSTA, GYG1, GNS, C2, TLR2, ANTXR2, TNF, CAPN3, NFAM1, STOM, CD80, NXPE4, TREM2, RACK1, ANXA4, GLRX, HLX, BBLN, TNFRSF1A, IQGAP1, ATP6V1B2, FCGR1A, IL4I1, ANXA5, HEBP1, CEBPD, ITGB2, TYROBP, MYO1B, FPR1, PLAUR, MSRB1, ARHGEF3, CD52, RPS17, SERPINC1, TP53INP1, UPP1, TRPM2, MXD1, GRINA, CTSS, NQO1, LASP1, EMCN, ABCD2, PLA2G2E, DEGS1, CLEC5A, SIGLEC8, ANPEP, CLEC4C, PYGL, CYBB, OPRPN, CNDP2, AOAH, MCEMP1, ID2, TIFAB, TECPR1, SCARB2, CCR1, CPNE3, SLC31A2, FHAD1, EDIL3, ATP6V1E1, REN, PLK3, G6PD, CCND2, SLFN12L, EGR1, FPR2, SAT1, SLC30A6, SP100, S100A6, ACTN1, CD44, MPEG1, HCK, MMP8, DSTN, PIK3CB, RPE, ACKR1, JUNB, IL1B, LCN2, HEXB, SIRPA, CAP1, C3, CLEC6A, BCL2A1, SLC15A3, GP5, LILRB5, GLIPR2, S100A11, CLEC4A, CCL23, CCR2, MAPK3, SOAT1, CD68, VSIR, SPACA7, CPD, GRN, SLFN12, F10, CD33, EDAR, LALBA, LILRB4, RPL13, FCGR2A, OLR1, PLGRKT, ITGAM, QSOX1, PSTPIP2, SGMS2, PLG, TGFBI, ESYT2, PZP, GSTM1
Column: 41467_2023_43843_MOESM4_ESM.xlsx-Supplementary_Fig_4-CD38-TMIGD2-
Caption: Source data

Genes (282): LIMS1, LBR, USP32, ABCA13, ST3GAL5, ATG4A, SPECC1, DEGS1, MXD1, PRC1, SOWAHA, NAT9, CDCA3, TAPT1, BMPR1A, MIMS2, TCP11L2, G2E3, TMEM9B, GPX4, TMCC1, CD14, INTS6L, ANKRD9, MGST3, AMPD3, ATP6V1E1, SERTAD2, C1QB, TFDP2, SCRN3, LPCAT1, NUDT4, LILRB5, HSPA4L, MTHFD2, PIK3CB, SMOX, THBS1, BTN3A2, STK17B, WDR26, CYBB, IFT80, USP46, DERL2, AAK1, RMC1, SLC7A8, ERGIC2, GAPVD1, SLC22A23, CTSH, AGFG1, LGMN, GPCPD1, LAMP2, SLC30A10, EHBP1L1, UBAC1, GOLIM4, FBXO34, SPDL1, MCUB, TMEM255A, USP25, CMTR1, LAMP1, COLEC12, GCNT1, ZBBX, ARLN, ADGRL3, SERTAD3, RHD, SLC25A37, STAB2, ST3GAL6, TRIM56, CPD, XPO7, AP5S1, SLC40A1, DEDD2, LMTK2, SERINC5, LYVE1, PLBD1, LNPK, NOCT, SPTA1, C3, COL1A1, PGLYRP1, CTSB, SRI, DCK, PC, RNF141, ADGRE3, ACP5, ACTA2, NXPE2, OTUD5, CLIC6, GPATCH1, CMAS, HAGH, DCAF10, SH3TC2, SNX13, ACP1, BNIP3L, IFIT1B, SPTB, PIGQ, TCP10L, PLCB1, PTDSS2, TRIM59, IL33, ARHGAP19, MINDY2, TMX1, LILRB4, RFFL, STX17, RNF167, CELA1, MRPL53, CDKN2D, HTATIP2, CCP110, HERPUD2, UBLCP1, ITGAM, MKRN1, RIOK3, PICALM, SLC1A5, C11orf24, MAP4K5, NINL, PPBP, ADGRE1, MOB2, PITHD1, SDCBP, SACM1L, ARL6IP1, KLF11, LRRC28, EIF5A2, YPEL5, TMPO, ADIPOR1, EGFR, SLC25A44, RBFOX3, ITGB2, DAAM1, COPS3, CCND3, STRADB, RHAG, RNF19A, MOSPD1, RBMS1, SLK, FN3K, CAST, ADD1, CHP1, SNCA, RNASE2, FPR2, RAB6A, CLDN4, UPB1, PAQR9, GTPBP2, RAD51C, BPGM, PLA2G2F, TRAK2, DGKH, RAB43, PRPF18, C1S, HECTD1, SLFN12, M1AP, PI4K2B, NAAA, CCNA2, SGO2, SLC16A1, ARL2BP, MREG, STX11, MTF1, TPRG1L, PPP3R1, RAB11FIP4, NHSL2, GUCD1, GRINA, COXFA4L3, CPEB4, AP2A2, TSPAN17, TCEA1, SUPT4H1, SYAP1, KEL, NR3C1, ATP6V0A1, ASNS, BMP2K, GADD45A, TENT5C, TMEM170A, ATP8A1, MMP8, ANO10, E2F2, ENDOD1, HYCC1, EPS15, KDM7A, MTSS1, OTUB2, GTF2A1, SLC25A38, HGSNAT, TLR6, MXI1, FAM220A, ABCB6, ZNF740, GRIPAP1, HEMGN, SLC11A1, ETFRF1, CES1, CIRSR, EPOR, FPR1, MRC1, WIPI1, TMCC2, C3orf62, ACSL1, TBCEL, RELCH, TNRC6B, C1GALT1, NIPA2, SLC4A1, ALAS2, GABPB2, RAB24, SLC71A2, MPP1, PPOX, TSPAN8, USP7, HEBP1, CDC42EP3, CD226, HACE1, CDKN3, FGR, P2RY13, SYNJ1, SMIM5, STX2, CDK8, KLF3, GYPA, LRG1, TM4SF4
Column: 41467_2023_43843_MOESM4_ESM.xlsx-Supplementary_Fig_4-Unnamed_12
Caption: Source data

Genes (84): LSP1, CTSS, FOS, C3AR1, TLR2, DUSP1, CLEC4A, ANXA4, BTG2, CPT1A, PILRB, VCAN, SAMHD1, ARG2, PLSCR1, S100A4, IL18, LPL, CAMK2D, CD300LF, RNASE2, MMP9, TRPV2, EGR1, OPRPN, PHLDA1, ZFP36L1, CSF2RB, P2RY14, FFAR2, MCL1, EHD1, PSAP, CA4, CYBB, MSR1, NDRG1, SLC11A1, ID2, CTSV, TPD52, MS4A6A, TGFBI, SLFN12L, CCL23, TF, CSF1R, DAB2, CLEC7A, LITAF, MPEG1, UPP1, CCN3, FPR1, CHIA, MYADM, HCK, FCGR1A, PLEK, CXCL3, LCN2, KLF4, GPR137B, LILRB4, ZFP36, CCR5, LIPA, LYZ, CDH1, STX3, IL1B, AQP9, FGR, IL1R2, MERTK, MRC1, MITF, MMP8, FPR2, GRK5, SIRPA, EGR2, ANXA1, GCNT2
Column: 41467_2023_43843_MOESM4_ESM.xlsx-Supplementary_Fig_4-Unnamed_22
Caption: Source data

Genes (160): CYLD, BTG3, HMGB2, EBP, BCL2L2, GSR, AVPR1A, BTG2, XIAP, PSEN1, BMP2, APP, CDC25B, RARA, DNAJA1, MMP2, DFFA, PLCB2, SATB1, ATF3, ANXA1, CASP7, BMF, IER3, TXNIP, TNFRSF12A, PPP3R1, GADD45B, DNM1L, CASP9, EREG, DPYD, PLAT, PRF1, EGR3, IFITM3, DDIT3, BCAP31, ISG20, DAP, GSN, IRF1, CAV1, GPX1, BIRC3, CREBBP, BAX, BCL2L10, BNIP3L, F2, RHOT2, TIMP2, WEE1, IL18, IGFBP6, CCND1, BCL2L1, SOD1, GPX4, TGFBR3, IFNGR1, NEFH, CDKN1A, HMOX1, MADD, GPX3, SPTAN1, F2R, ERBB3, CCND2, TOP2A, BID, CD2, CASP2, SQSTM1, ROCK1, DCN, SOD2, KRT18, CD69, BIK, GADD45A, BRCA1, PEA15, SLC20A1, PMAIP1, MGMT, CD14, RHOB, IGF2R, TAP1, CFLAR, TNFSF10, IL1B, GSTM1, TIMP1, TGFB2, DIABLO, AIFM3, CASP3, FAS, CLU, CCNA1, SMAD7, BGN, CTH, PDGFRB, TNF, JUN, VDAC2, PDCD4, CDK2, DNAJC3, PPT1, GCH1, PLPPR4, CDKN1B, ANKH, FASLG, CASP1, LGALS3, GUCY2D, ETF1, BCL2L11, EMP1, ERBB2, ADD1, PTK2, HGF, IL1A, IFNB1, TSPO, HSPB1, CASP4, CASP8, TIMP3, PSEN2, CD44, LMNA, PAK1, FDXR, SAT1, IL6, CASP6, LEF1, SC5D, LUM, DAP3, RETSAT, RNASEL, GNA15, MCL1, RELA, CD38, CTNNB1, PPP2R5B, FEZ1, BCL10, NEDD9, ENO2
Column: 41467_2023_43843_MOESM4_ESM.xlsx-Supplementary_Fig_4-Unnamed_32
Caption: Source data

Paper: PMC10761673
